Paper: PMC9352656 (part 2 of 2)
Source: Rummagene, which extracts columns of genes from supplementary tables. Genes are given as human symbols even where the study used another organism, and not in the table's order.

Column: 41598_2022_16457_MOESM2_ESM.xlsx-24hr_2_vaccines-Gene_name
Caption: stimulation (P < 0.001, FDR 5%, FC ≥ 2; Fig. 1a–c and Supplementary Table **S2**)  Supplementary Table 2
Genes (1289): A4GALT, AAGAB, ABAT, ABCB4, ABCC5, ABCD4, ABHD11, ABI1, ABLIM1, ACAT2, ACER2, ACSL1, ACTN1, ACVR1B, ADA2, ADAM19, ADAM28, ADAMTS1, ADAMTS4, ADAMTSL4, ADAMTSL5, ADCY7, ADD3, ADGRE1, ADGRE2, ADGRG5, ADGRL1, ADGRV1, ADORA2A, ADRB2, AFF2, AGTRAP, AHDC1, AHNAK, AKR1E2, ALAS1, ALDH1A2, ALDH3B1, ALDH5A1, ALDH9A1, ALOX15B, ALOX5, ALOX5AP, ALPK2, AMPD2, AMPD3, ANKLE1, ANKRD44, ANKRD50, ANKRD6, ANKRD9, ANLN, ANPEP, ANTXR2, ANXA1, ANXA13, ANXA5, APBB1IP, APOL5, AQP9, ARAP1, ARAP2, ARFIP2, ARG2, ARHGAP1, ARHGAP12, ARHGAP18, ARHGAP20, ARHGAP31, ARHGAP33, ARHGAP6, ARHGDIB, ARHGEF3, ARHGEF39, ARHGEF40, ARID3A, ARK2C, ARL4C, ARNT2, ARPC1B, ARPC2, ARPC5, ARPC5L, ARRDC4, ASPM, ASPRV1, ATAD2, ATAD5, ATF3, ATOSB, ATP10D, ATP13A2, ATP1B1, ATP2C2, ATP6V1A, ATP8A1, ATP8B1, AUNIP, AURKB, AUTS2, B3GNT4, B4GALT5, B4GALT6, BACE1, BAG3, BAHCC1, BARD1, BATF2, BATF3, BAZ2B, BCL2L1, BCL2L15, BCL3, BCL6, BCL9, BCO2, BEGAIN, BGN, BIN2, BIRC3, BMF, BMP1, BRCA1, BRCA2, BRIP1, BST2, BTBD18, BTLA, BUB1, BUB1B, C1QA, C1QB, C1QC, C1RL, C3, C5AR1, CACNA1E, CALHM6, CALML4, CAMK1, CAMTA2, CARD9, CARMIL1, CASP4, CCDC141, CCDC88B, CCL3, CCL4, CCL5, CCL7, CCNA2, CCNB2, CCNE2, CCNF, CCNG1, CCNG2, CCNYL1, CCRL2, CCSER2, CD101, CD109, CD22, CD244, CD274, CD276, CD2AP, CD40, CD47, CD53, CD55, CD69, CD70, CD72, CD82, CDA, CDC20, CDC25A, CDC25B, CDC25C, CDC42EP1, CDC45, CDC6, CDCA2, CDCA3, CDCA4, CDCA5, CDCA7L, CDCA8, CDH24, CDK1, CDK2AP2, CDK6, CDKL2, CDKN1A, CDKN2C, CDT1, CEBPB, CELF2, CEMIP2, CENPA, CENPE, CENPF, CENPH, CENPI, CENPK, CENPM, CENPN, CENPO, CENPP, CENPU, CENPW, CEP152, CEP164, CEP44, CFLAR, CGAS, CHAF1A, CHAF1B, CHEK1, CHI3L1, CHN2, CHP1, CHST11, CHTF18, CIART, CIITA, CISH, CIT, CITED2, CKAP2, CKAP2L, CLEC2B, CLEC5A, CLEC7A, CLIC2, CLMP, CLSPN, CMIP, CMKLR1, CNN2, CNOT12, CNRIP1, COL11A2, COL17A1, COL6A1, COLEC12, COMP, COPRS, COQ8A, CORO2A, CORO6, COTL1, CPD, CPE, CPEB2, CPQ, CPVL, CRELD2, CRIM1, CRLF2, CRYL1, CSF2RA, CSF2RB, CSRNP1, CTSH, CTTN, CUBN, CX3CR1, CXADR, CXCL10, CXCL13, CXCL16, CXCL8, CXCR3, CXCR4, CYP27A1, CYP2S1, CYP4F22, CYTH4, CYTIP, DAB2IP, DALRD3, DAPP1, DBP, DCK, DCSTAMP, DDIT3, DDX11, DDX60, DENND5A, DEPDC1, DEPDC1B, DEPTOR, DERL3, DHRS3, DHX58, DIAPH3, DISC1, DLGAP4, DNA2, DNAH17, DNAI4, DNAJC16, DNAJC9, DNPH1, DRAM1, DRC12, DSCC1, DSE, DSG2, DSN1, DTHD1, DTL, DTX3L, DUSP1, DUSP12, DUSP2, DUSP4, DUSP8, DUT, DVL1, DYNC2I2, DYRK2, E2F2, E2F7, E2F8, EAF1, EBF1, EBI3, EDEM1, EDN1, EEIG1, EFCAB8, EFHD1, EFR3B, EGR1, EGR3, EHD1, EHMT2, EIF2AK2, EIF4EBP1, ELL2, EMB, EML2, EMP1, ENO3, ENPP1, ENPP2, ENPP4, ENTPD7, EPB41L1, EPN2, ERAP2, ERCC6L, ESCO2, ESPL1, ETS2, ETV5, ETV7, EXO1, EXOC6B, EXOSC2, EXPH5, EZH2, FADS1, FAM114A1, FAM117B, FAM131B, FAM13B, FAM184B, FAM185A, FAM199X, FAM20A, FAM78B, FAM91A1, FANCA, FANCC, FANCD2, FANCI, FANCL, FANCM, FARP2, FAS, FASN, FAT4, FBLN5, FBXO5, FCER2, FEN1, FFAR4, FGD2, FGF10, FGL2, FHOD1, FLRT2, FLT1, FLVCR2, FN1, FNDC5, FOS, FOSL1, FOXM1, FPR2, FRMD4B, FRMD5, FRY, FSIP1, FTH1, FUCA1, FURIN, FXYD6, FYB1, GAD2, GADD45G, GALM, GALR1, GAP43, GAREM2, GARIN4, GAS2L1, GAS7, GASK1B, GBP1, GBP6, GDPD1, GEN1, GFOD1, GIMAP4, GINS2, GINS3, GINS4, GLIS3, GLUL, GMDS, GMIP, GNAI1, GNG12, GNG2, GNGT2, GPLD1, GPNMB, GPR137B, GPR141, GPR157, GPR84, GPRC5B, GPRIN1, GPSM1, GRAMD1A, GRB2, GRIN2B, GRK2, GSAP, GSDMD, GTSE1, GYPC, H2AX, H2AZ2, H2BC12, HACD4, HASPIN, HAUS1, HAUS8, HAVCR1, HBEGF, HCFC1R1, HCK, HCN2, HDAC7, HDAC9, HEBP2, HELLS, HEPH, HERC6, HEXB, HIVEP2, HIVEP3, HJURP, HK2, HMGB2, HMGCR, HMGCS1, HMMR, HNMT, HOMER1, HOMER3, HOPX, HOXB13, HPSE, HRH2, HS3ST2, HSP90B1, HSPA2, HSPA4L, HTR7, HTRA1, HYAL1, ICAM1, IER3, IFI35, IFI44, IFI44L, IFIT1, IFIT2, IFIT3, IGFBP4, IGSF3, IGSF8, IGSF9B, IKBKE, IKZF1, IL10, IL12RB1, IL13RA1, IL15, IL17RA, IL18, IL18BP, IL18RAP, IL1B, IL1R1, IL1R2, IL1RAP, IL1RN, IL21R, IL27RA, IL2RA, IL2RG, IL31RA, IL4R, ILRUN, IMPDH2, IQCB1, IQGAP2, IQGAP3, IRAK3, IRF4, IRF5, IRF8, IRGC, ISG15, ISOC1, ITGA5, ITGA6, ITGA7, ITGA9, ITGB1, ITGB7, JADE1, JAK3, JAKMIP1, JAKMIP3, JAML, JCAD, JMJD8, JUN, JUNB, JUND, KBTBD8, KCNB1, KCND1, KCNG3, KCNH1, KCNJ2, KCTD12, KDM6B, KHK, KIAA1217, KIF11, KIF14, KIF15, KIF18B, KIF1C, KIF20A, KIF22, KIF23, KIF24, KIF4A, KIF5C, KIFC1, KLF10, KLF4, KLF6, KLF7, KLHL11, KLHL36, KLHL6, KLRG1, KMO, KNL1, KNSTRN, KNTC1, KREMEN1, KRT3, KSR1, LANCL3, LARGE1, LDLR, LGALS9, LGMN, LHX1, LIF, LIG1, LIMCH1, LIMK1, LIPA, LMNB1, LMO2, LNPEP, LOXHD1, LPAR1, LPAR6, LPIN1, LPP, LPXN, LRG1, LRGUK, LRP4, LRRC25, LRRC45, LRRC75A, LSP1, LUZP4, LXN, LYN, LYPD5, LYPD6, LYVE1, LYZ, MAB21L3, MAFA, MAFB, MAFF, MAGIX, MAL2, MAMLD1, MAN1C1, MANF, MAP3K8, MAP3K9, MAP7D2, MAPKAPK3, MAPKBP1, MAPRE2, MAPRE3, MARCKSL1, MAST3, MAST4, MATK, MBOAT1, MBOAT7, MCEMP1, MCL1, MCM10, MCM2, MCM3, MCM4, MCM5, MCM7, ME3, MEAK7, MEF2C, MEIS1, MELK, MERTK, MET, MFGE8, MFSD2A, MGAT5, MGST3, MICALL1, MID2, MIDN, MIS18A, MIS18BP1, MKI67, MLF1, MMP1, MMP25, MMP9, MMS22L, MND1, MOSPD2, MPEG1, MPP2, MRAS, MRC1, MROH1, MS4A2, MS4A7, MSH2, MSMO1, MTSS1, MTUS1, MVD, MVP, MX2, MXD1, MXD3, MYB, MYBL1, MYCL, MYH10, MYH14, MYO16, MYO1E, MYO3A, MYOM1, MYRIP, NAB1, NABP1, NAMPT, NAV1, NAV2, NAV3, NCAPD2, NCAPG, NCAPG2, NCAPH, NCAPH2, NCKAP1, NCKAP5, NCKAP5L, NCR3LG1, NDC80, NECAB3, NEIL1, NEK2, NET1, NFAT5, NFATC1, NFKB1, NFKB2, NFKBIA, NFKBIB, NFKBID, NFKBIZ, NKX3-1, NMRAL1, NOTCH2, NPAS1, NR1D2, NR1H3, NRAP, NRP1, NRP2, NT5DC2, NT5E, NUCB2, NUDT1, NUGGC, NUP210, NUP43, NUSAP1, OAF, OAS1, OAS2, OAS3, OBSL1, OCSTAMP, ODAD4, OIP5, OLFML2B, OLIG2, OPTN, ORC1, ORC6, OSM, OTUD7B, P4HA3, PADI2, PAFAH1B3, PAPSS2, PAQR8, PARD6G, PARP14, PARP2, PARPBP, PASK, PATJ, PAX2, PBK, PCDHA13, PCNX1, PCNX4, PCOLCE2, PCP4L1, PCSK1, PDCD1, PDCD1LG2, PDCD4, PDE2A, PDE3B, PDE4B, PDE4DIP, PDE7B, PDGFA, PDGFB, PDK2, PELI3, PEMT, PER2, PFKFB3, PFKFB4, PFN1, PFN2, PGPEP1, PGS1, PHKA2, PHLDA1, PHLDB1, PHLDB3, PHLPP1, PI3, PIANP, PID1, PIK3AP1, PIK3C2B, PIK3CG, PIK3R5, PIM1, PIM2, PIMREG, PITHD1, PITPNM1, PKMYT1, PKN3, PLAAT4, PLAGL2, PLAU, PLAUR, PLCG2, PLEK, PLEK2, PLEKHA2, PLEKHA6, PLEKHG2, PLEKHG5, PLGRKT, PLIN3, PLK2, PLK4, PLOD2, PLOD3, PLXNA4, PLXNC1, PM20D1, PMP22, PNKD, PNKP, PNMA1, PNP, PNPLA2, POC1A, POLA1, POLA2, POLD1, POLD2, POLD3, POLQ, POLR3D, POMGNT2, POU2F2, PPFIA3, PPFIBP2, PPM1N, PPP1R14A, PPP1R14C, PPP1R16B, PPP1R3B, PPP3CC, PRAG1, PRC1, PRELID2, PREX1, PRIM2, PRKCB, PRKCQ, PRKD2, PRNP, PROX1, PRPH, PRRX2, PRSS23, PRXL2B, PSD3, PSMA6, PSMB10, PSMC3IP, PSME4, PSRC1, PSTPIP2, PTAFR, PTGER4, PTGFRN, PTGIR, PTGS2, PTK2, PTPDC1, PTPN22, PTPN6, PTPN7, PTPRB, PTPRC, PTPRJ, PTPRO, PTPRS, PVR, PXMP2, PXYLP1, PYCARD, PYGL, RAB13, RAB20, RAB4B, RAB7B, RAC2, RACGAP1, RAD51, RAD51AP1, RAD54L, RALGPS2, RAP1B, RASAL1, RASGEF1B, RASGRF1, RASSF2, RASSF4, RASSF6, RAVER2, RBKS, RBM44, RBM4B, RCC1, RDH11, REC114, RECQL4, REL, RELB, REPS1, RESF1, RETN, REXO5, RFC2, RFC3, RFC4, RFC5, RFWD3, RFX2, RGL1, RGS14, RGS16, RGS2, RGSL1, RHBDF2, RHOB, RHOD, RHOJ, RHOQ, RIGI, RILPL2, RIMS2, RIN3, RLN2, RNASEH2C, RNASEL, RND1, RND3, RNF122, RNF125, RNF135, RNF144B, RNF145, RNF213, RPL22L1, RPS6KL1, RRAS, RRM2, RSAD2, RTKN2, RTN2, RTP4, RYBP, S100A12, S100A2, S100A8, S1PR1, SAA1, SACK1D, SAMD9L, SAMSN1, SASH3, SASS6, SAXO6, SBNO2, SCG3, SCPEP1, SCRN2, SDC2, SDC4, SDF2L1, SEC24A, SELENOP, SELENOW, SELPLG, SEMA3C, SEMA3F, SEMA4A, SEMA4B, SEMA6A, SEPTIN5, SERPINB10, SERPINB2, SERPING1, SERTAD1, SESN1, SFMBT2, SFR1, SGK1, SGO1, SGPL1, SH2D4A, SH3BGRL, SH3BP5, SH3PXD2B, SHANK1, SHCBP1, SHISA2, SIGIRR, SIGLEC15, SKA2, SKP2, SLAMF1, SLAMF7, SLAMF8, SLAMF9, SLBP, SLC11A2, SLC16A10, SLC16A5, SLC16A6, SLC18B1, SLC1A2, SLC1A3, SLC1A4, SLC22A23, SLC26A11, SLC27A6, SLC2A1, SLC2A3, SLC2A6, SLC2A9, SLC35B4, SLC39A14, SLC39A8, SLC43A2, SLC4A7, SLC4A8, SLC7A8, SLCO2A1, SLCO2B1, SLCO4A1, SMAD3, SMAGP, SMAP2, SMARCA2, SMC1A, SMC2, SMC4, SMIM3, SMPD1, SMPDL3A, SMTN, SMTNL2, SNCG, SNN, SNTB1, SNTB2, SNX24, SNX32, SNX9, SOCS1, SOD2, SORBS3, SORL1, SPACA6, SPAG5, SPARCL1, SPC24, SPC25, SPI1, SPIC, SPIN4, SPINT1, SPNS3, SPP1, SPP2, SPTB, SPTBN1, SQLE, SRGAP3, SRGN, SSBP2, ST14, ST3GAL2, ST3GAL6, ST6GALNAC4, STAG3, STAT3, STEAP3, STEAP4, STIL, STMN1, SUCNR1, SUV39H1, SYNDIG1, SYNE2, SYNJ2, SYNM, SYT17, TACC2, TAF2, TAGAP, TANC2, TBC1D2, TBC1D30, TCEA3, TCF19, TCN2, TCP11L2, TDRD7, TEAD4, TEC, TENM4, TFAP4, TFEC, TGFB1, TGFBI, THBD, THBS1, THEMIS2, THRB, THSD4, TICRR, TIFAB, TIMM8A, TIMP1, TIPE3, TK1, TLE1, TLE2, TLL1, TLL2, TLNRD1, TLR3, TM4SF20, TM6SF1, TM7SF2, TM9SF4, TMC8, TMCC3, TMEM106C, TMEM150B, TMEM163, TMEM176A, TMEM176B, TMEM236, TMEM26, TMEM37, TMEM40, TMEM51, TMEM71, TMPO, TMT1A, TMTC4, TNF, TNFAIP3, TNFAIP6, TNFRSF12A, TNFRSF13B, TNFRSF1B, TNFRSF25, TNFRSF8, TNFSF13B, TNFSF15, TNFSF9, TNIP1, TNIP2, TNIP3, TNS1, TNS3, TONSL, TOP2A, TP53INP2, TPM1, TPM4, TPST2, TPX2, TRAF3IP2, TRAF4, TRAIP, TRAPPC14, TREM2, TRIB1, TRIM22, TRIM25, TRIM36, TRIM59, TRIM71, TRIM72, TRIP10, TRIP13, TROAP, TRPM4, TSC22D2, TSHZ3, TSPAN13, TSPAN18, TSPAN7, TSPAN9, TTC21B, TTC23, TTC7A, TTK, TUBA1A, TUBA4A, TUBB, TXNDC16, TXNIP, TYMS, UBE2C, UBE2F, UBE2H, UBE2T, UCP2, UGCG, UHRF1, ULK4, UNC5A, UNG, VAMP1, VASP, VAV1, VDR, VGF, VMO1, VRK1, VSIG10, VSIG4, VSIR, VWA5B2, VWF, WASF2, WDHD1, WDR27, WDR6, WDR62, WDR76, WEE1, WFS1, WRN, WWC2, XAF1, XDH, XG, YEATS4, YPEL1, ZBTB47, ZBTB8A, ZC3H12A, ZC3HAV1, ZCCHC14, ZEB2, ZFAND4, ZFHX4, ZFP36L2, ZFP69B, ZHX2, ZMAT3, ZMYND10, ZNF367, ZNF395, ZNF473, ZNF532, ZNF575, ZNF697, ZRANB3, ZSWIM4, ZWINT

Column: 41598_2022_16457_MOESM3_ESM.xlsx-DEPs-GeneSymbol
Caption: B using LC–MS/MS (Fig. 3). A total of 2,623 proteins were identified (Supplementary Table **S3**)  Supplementary Table 3
Genes (2112): A2M, AACS, AAMP, AARS1, AARS2, AASDHPPT, AATF, ABCE1, ABCF1, ABCF3, ABHD14B, ABI1, ABR, ACAA1, ACAA2, ACACA, ACAD8, ACAD9, ACADS, ACADVL, ACAT1, ACAT2, ACBD3, ACIN1, ACLY, ACO1, ACO2, ACOT13, ACOT7, ACOT9, ACOX1, ACSL1, ACSL3, ACSL4, ACSS1, ACSS2, ACTC1, ACTL6A, ACTN1, ACTN2, ACTN4, ACTR1A, ACTR2, ACTR3, ACYP2, ADAR, ADGRE1, ADI1, ADPGK, ADRM1, ADSS2, AGFG1, AHCTF1, AHCY, AHCYL1, AHNAK, AHSA1, AIF1, AIFM1, AIMP1, AIMP2, AIP, AK2, AKAP8L, AKR1A1, AKR1E2, AKR7A2, ALB, ALCAM, ALDH16A1, ALDH18A1, ALDH2, ALDH3A2, ALDH5A1, ALDH7A1, ALDH9A1, ALDOA, ALDOC, ALYREF, AMPD2, ANKFY1, ANKRD17, ANP32A, ANP32B, ANXA1, ANXA11, ANXA2, ANXA5, ANXA7, AP1B1, AP1G1, AP1M1, AP1S1, AP2A1, AP2A2, AP2B1, AP2M1, AP3B1, AP3D1, APBB1IP, APEX1, API5, APMAP, APOA1, APPL1, APRT, AQR, ARAP1, ARCN1, ARF4, ARF6, ARFGAP1, ARFGAP2, ARFGEF2, ARHGAP1, ARHGAP17, ARHGAP18, ARHGAP4, ARHGAP45, ARHGDIA, ARHGDIB, ARHGEF1, ARHGEF2, ARIH1, ARL1, ARL6IP5, ARL8B, ARMC6, ARPC1B, ARPC2, ARPC3, ARPC4, ARPC5, ARPC5L, ARPP19, ARRB2, ARSB, ASAH1, ASCC2, ASL, ASMTL, ASNS, ASPH, ASPSCR1, ATE1, ATG3, ATG4B, ATG7, ATIC, ATL3, ATOX1, ATP13A1, ATP1A1, ATP2A2, ATP4A, ATP5F1A, ATP5F1B, ATP5F1D, ATP5IF1, ATP5MF, ATP5PB, ATP5PF, ATP5PO, ATP6AP1, ATP6V0D1, ATP6V1A, ATP6V1B2, ATP6V1C1, ATP6V1D, ATP6V1E1, ATP6V1F, ATP6V1H, ATXN2, ATXN2L, ATXN3, AURKB, B2M, BABAM1, BAG1, BAG2, BAG4, BAG5, BAG6, BAIAP2, BANF1, BAX, BAZ1A, BAZ1B, BCAP31, BCAS2, BCAT1, BCAT2, BCKDHA, BCLAF1, BECN1, BICD2, BID, BIN1, BIN2, BIRC6, BLMH, BLVRA, BLVRB, BMP2K, BOP1, BORCS5, BPI, BRIX1, BSDC1, BSG, BTAF1, BTF3, BTK, BUB3, BYSL, BZW1, BZW2, C1QBP, C5AR1, C8orf33, CAB39, CACYBP, CALM1, CALR, CALU, CAMK2D, CAND1, CANX, CAP1, CAPG, CAPN1, CAPN2, CAPNS1, CAPRIN1, CAPZA1, CAPZA2, CAPZB, CARNMT1, CARS1, CASP10, CASP6, CASP8, CAT, CBFB, CBL, CBX3, CBX5, CCAR1, CCAR2, CCDC12, CCDC124, CCDC22, CCDC47, CCDC50, CCDC6, CCDC88A, CCDC93, CCT2, CCT3, CCT4, CCT5, CCT6A, CCT8, CD163, CD180, CD2AP, CD2BP2, CD36, CD44, CD47, CD48, CD82, CD86, CD99, CDC123, CDC37, CDC42, CDC5L, CDC73, CDK1, CDK5RAP3, CDK6, CDKL3, CDKN2AIP, CDV3, CELF2, CENPE, CEP170, CEP43, CEP55, CERT1, CETN2, CFAP36, CFDP1, CFL1, CHCHD3, CHD4, CHERP, CHMP2A, CHMP2B, CHMP4B, CHMP7, CHORDC1, CHTOP, CIAO1, CIAO2A, CIAO2B, CIAPIN1, CIRBP, CKAP4, CKAP5, CKB, CLEC5A, CLIC1, CLIC4, CLINT1, CLIP1, CLNS1A, CLPX, CLTA, CLTB, CLTC, CLUH, CMPK1, CNDP2, CNOT1, CNOT3, CNOT7, CNP, CNPY2, CNPY3, CNPY4, COIL, COL3A1, COLGALT1, COMMD3, COMMD9, COMT, COPA, COPB1, COPB2, COPE, COPG1, COPG2, COPS2, COPS3, COPS4, COPS5, COPS8, COPZ1, COQ10B, CORO1A, CORO1B, CORO1C, CORO7, COTL1, COX4I1, COX5A, COX5B, CPD, CPM, CPNE1, CPOX, CPSF1, CPSF2, CPSF7, CREB1, CRELD2, CRK, CRKL, CRNKL1, CRYL1, CS, CSDE1, CSE1L, CSF1R, CSK, CSNK2A1, CSNK2A2, CSRP1, CSTB, CSTF2T, CSTF3, CTBP2, CTDP1, CTNNA1, CTNNBL1, CTPS1, CTSA, CTSB, CTSC, CTSD, CTSH, CTSK, CTSS, CUL1, CUL2, CUL3, CUL4B, CUX1, CWF19L1, CYB5A, CYBB, CYCS, CYFIP1, CYP51A1, CYRIA, CYRIB, CYTH4, CZIB, DAB2, DAP3, DARS1, DAZAP1, DBI, DBNL, DCAF1, DCPS, DCTN1, DCTN2, DCTN4, DCUN1D1, DCXR, DDB1, DDI2, DDOST, DDX1, DDX17, DDX18, DDX19A, DDX21, DDX23, DDX27, DDX39A, DDX39B, DDX42, DDX46, DDX47, DDX5, DDX54, DDX59, DDX6, DEK, DENR, DERA, DES, DFFA, DHRS13, DHX15, DHX29, DHX38, DHX8, DHX9, DIABLO, DIAPH1, DIMT1, DIP2B, DIS3, DKC1, DLD, DLGAP5, DLST, DMBT1, DNAAF10, DNAH2, DNAJA1, DNAJB1, DNAJB11, DNAJC13, DNAJC2, DNAJC3, DNAJC5, DNAJC7, DNAJC8, DNAJC9, DNASE1L1, DNASE2, DNM1L, DNM2, DNMT1, DNPEP, DNTTIP1, DOCK10, DOCK2, DOCK8, DOHH, DOK3, DPH2, DPP3, DPP7, DPP9, DPYSL2, DRG1, DRG2, DST, DUSP3, DUT, DYNC1H1, DYNC1LI1, DYNC1LI2, DYNC2H1, DYNLRB1, EBNA1BP2, ECH1, ECHS1, ECI2, ECPAS, EDC3, EDC4, EDF1, EEA1, EEF1D, EEF1E1, EEF1G, EEF2, EEFSEC, EFHD2, EFTUD2, EHBP1L1, EHD1, EHD4, EIF1, EIF1AX, EIF1AY, EIF1B, EIF2A, EIF2B1, EIF2B2, EIF2B3, EIF2B4, EIF2B5, EIF2S1, EIF2S2, EIF2S3, EIF3A, EIF3B, EIF3C, EIF3D, EIF3E, EIF3F, EIF3G, EIF3H, EIF3I, EIF3J, EIF3K, EIF3L, EIF3M, EIF4A3, EIF4B, EIF4G1, EIF4G2, EIF4G3, EIF4H, EIF5, EIF5A, EIF5B, EIF6, ELAVL1, ELMO1, ELOB, ELOC, EMB, EMC10, EMC2, EMD, EML2, EML4, ENO1, ENPP4, ENSA, ENY2, EOGT, EPB41, EPB41L2, EPN1, EPN2, EPRS1, EPS15, EPS15L1, EPS8, ERAP1, ERH, ERLIN2, ERO1A, ERP29, ERP44, ESD, ETF1, ETFA, ETFB, EWSR1, EXOC2, EXOC3, EXOC4, EXOC8, EXOSC10, EXOSC7, EZR, F13A1, FABP3, FAF1, FAM107B, FAM114A2, FAM120A, FAM50A, FAM91A1, FARSA, FARSB, FASN, FAU, FBL, FBXO6, FBXO7, FCER1G, FCGR1A, FDFT1, FDPS, FEN1, FERMT3, FES, FH, FHL3, FHOD1, FIP1L1, FKBP11, FKBP15, FKBP1A, FKBP2, FKBP3, FKBP4, FKBP5, FLII, FLNA, FLNB, FLOT1, FMNL3, FMR1, FNBP1, FNDC3B, FNTA, FTH1, FTSJ3, FUBP3, FUS, FXR1, FXR2, FYB1, FZD7, G3BP1, G3BP2, G6PD, GAB2, GABARAPL2, GABPA, GALE, GALK1, GALM, GANAB, GAPVD1, GAR1, GATAD2A, GBP1, GBP6, GCAT, GCLC, GCLM, GCN1, GDI2, GEMIN5, GET3, GFM1, GFPT1, GFUS, GGA1, GGA2, GGA3, GGH, GID8, GIT2, GLA, GLB1, GLG1, GLIPR2, GLMP, GLO1, GLOD4, GLRX3, GLS, GLUL, GLYR1, GMFB, GMFG, GMIP, GMPPB, GNA13, GNAI2, GNAI3, GNAQ, GNAS, GNG2, GNL2, GNL3, GNPDA1, GNS, GOLGA2, GOLGA3, GOLPH3, GON7, GORASP2, GOT1, GOT2, GPD1L, GPD2, GPHN, GPI, GPNMB, GPS1, GPX1, GRB2, GRHPR, GRIPAP1, GRK2, GRPEL1, GRSF1, GRWD1, GSPT1, GSR, GSS, GSTO1, GTF2B, GTF2F1, GTF2I, GTSF1, GUK1, GUSB, H1-1, H2AX, H2AZ1, H2AZ2, H2BC18, H6PD, HACL2, HADH, HADHA, HADHB, HARS1, HAT1, HBS1L, HCFC1, HCK, HCLS1, HDAC1, HDAC2, HDGFL2, HDHD2, HDHD5, HDLBP, HEATR1, HEBP1, HECTD1, HECTD4, HEXA, HEXB, HEXIM1, HGH1, HGS, HIBADH, HIBCH, HIKESHI, HINT2, HK1, HK2, HM13, HMGA1, HMGB1, HMGB2, HMGB3, HMGCS1, HMOX1, HMOX2, HNMT, HNRNPA0, HNRNPA1, HNRNPA2B1, HNRNPA3, HNRNPAB, HNRNPD, HNRNPDL, HNRNPF, HNRNPH1, HNRNPH2, HNRNPH3, HNRNPK, HNRNPL, HNRNPM, HNRNPR, HNRNPU, HNRNPUL1, HNRNPUL2, HP1BP3, HPCAL1, HPRT1, HS1BP3, HSBP1, HSD17B10, HSD17B12, HSD17B4, HSDL2, HSP90AA1, HSP90AB1, HSP90B1, HSPA2, HSPA4, HSPA4L, HSPA5, HSPA9, HSPBP1, HSPD1, HSPH1, HTATSF1, HTT, HUWE1, HYOU1, HYPK, IARS1, ICAM1, IDE, IDH1, IDH2, IDH3A, IDH3B, IDH3G, IFFO2, IFIT5, IFNGR1, IGBP1, IGF2BP1, IGF2BP3, IGF2R, IK, IKBKG, IKZF1, IL16, IL18, IL1R2, IL1RAP, IL1RN, ILF2, ILF3, ILK, ILKAP, IMMT, IMPA1, IMPDH2, INPP1, INPP5D, IPO4, IPO5, IPO7, IPO8, IPO9, IQGAP1, IRF2BP1, IRF2BPL, ISCA1, ISG15, ISOC1, IST1, ISY1, ISYNA1, ITGA4, ITGAL, ITGAV, ITGAX, ITGB1, ITGB2, ITPA, ITSN1, IVD, IVNS1ABP, IWS1, JMJD6, JPT1, JPT2, JUNB, JUND, KARS1, KCNN4, KCTD12, KDM1A, KDM3B, KGD4, KHDRBS1, KHSRP, KIAA1143, KIF11, KIF15, KIF20A, KIF23, KIF2A, KIF4A, KIF5B, KLC1, KMT2B, KPNA3, KPNA6, KPNB1, KRAS, KRT1, KRT10, KRT5, KRT6A, KRT75, KRT79, KTN1, KYNU, L3HYPDH, LACTB2, LAMP1, LAMP2, LAMTOR1, LAP3, LARP1, LARP4, LARP7, LARS1, LASP1, LBR, LCMT1, LCP1, LCP2, LDHA, LETM1, LGALS1, LGALS3, LGMN, LIG1, LIPA, LMAN2, LMNA, LMNB1, LMNB2, LNPEP, LONP1, LPXN, LRP1, LRPAP1, LRPPRC, LRRC25, LRRC47, LRRC59, LRRFIP1, LRRFIP2, LSG1, LSM14A, LSM3, LSM8, LSS, LTA4H, LUC7L, LUC7L3, LYAR, LYN, LYPLA1, LYPLA2, LYZ, LZIC, M6PR, MACF1, MACROH2A1, MAN2A1, MAN2B1, MANF, MAP1S, MAP2K1, MAP2K2, MAP2K4, MAP4, MAP7D1, MAPK1, MAPK14, MAPRE1, MAPRE2, MARCKSL1, MASTL, MAT2A, MAT2B, MATR3, MAX, MBOAT7, MCAT, MCCC2, MCM2, MCM3, MCM4, MCM5, MCM6, MCM7, MCMBP, MCRIP1, MDH1, ME1, ME2, MECR, METAP2, METTL13, METTL26, METTL3, MICAL1, MKI67, MLEC, MLYCD, MMP14, MMS19, MMUT, MNDA, MOB1A, MPHOSPH10, MPP1, MPST, MRE11, MRI1, MRPS26, MRPS5, MRTO4, MSH2, MSH6, MSN, MSR1, MTA2, MTAP, MTDH, MTHFD1, MTHFD1L, MTHFD2, MTM1, MTPN, MTREX, MVD, MVK, MVP, MX1, MYBBP1A, MYCBP, MYH11, MYH14, MYH9, MYL12B, MYO18A, MYO1E, MYO1F, MYO5A, MYO9B, NAA10, NAA15, NAA25, NAA50, NACA, NAE1, NAGA, NAGLU, NAGPA, NAMPT, NANS, NAP1L1, NAP1L4, NAPA, NAPG, NARS1, NASP, NAT10, NAXE, NCAPD2, NCAPG, NCAPH, NCBP1, NCBP2, NCF1, NCF2, NCF4, NCKAP1L, NCKIPSD, NCOA5, NCSTN, NDC80, NDUFA9, NDUFB11, NDUFS1, NDUFS3, NDUFS8, NDUFV1, NDUFV2, NEDD8, NEMF, NENF, NFATC2, NFKB1, NFKB2, NFS1, NFU1, NHERF1, NHLRC2, NIBAN1, NIBAN2, NIFK, NME1, NMNAT1, NMRAL1, NMT1, NNT, NOB1, NOLC1, NONO, NOP2, NOP56, NOP58, NPC1, NPEPPS, NPLOC4, NPM1, NPTN, NQO1, NSDHL, NSF, NSFL1C, NSUN2, NT5DC2, NUCB1, NUCB2, NUCKS1, NUCLEOLIN, NUDC, NUDT5, NUFIP2, NUMA1, NUMB, NUP153, NUP205, NUP214, NUP43, NUP50, NUP62, NUP88, NUP93, NUP98, NXF1, NXT2, OAS1, OAS2, OAT, OGA, OGDH, OGT, OLA1, OPTN, OS9, OSBP, OSBPL8, OSGEP, OSTF1, OTUB1, OTUD6B, OXCT1, OXSR1, P3H1, P4HA1, P4HB, PA2G4, PABPC1, PABPC4, PABPN1, PACS1, PACSIN1, PACSIN2, PAF1, PAFAH1B1, PAFAH1B2, PAFAH1B3, PAICS, PAK1, PAK2, PAK3, PALLD, PAPOLA, PAPSS1, PARD3, PARK7, PARP1, PATL1, PBK, PC, PCBP1, PCBP2, PCCA, PCCB, PCK2, PCLAF, PCMT1, PCNA, PCYOX1, PCYT1A, PDAP1, PDCD10, PDCD5, PDCD6, PDCD6IP, PDCL3, PDHA1, PDHB, PDHX, PDIA3, PDIA4, PDIA6, PDLIM2, PDLIM5, PDS5A, PDS5B, PDXK, PEA15, PEF1, PEPD, PES1, PEX14, PEX19, PEX5, PFAS, PFDN2, PFDN5, PFDN6, PFKL, PFKM, PFN1, PGAM1, PGAM5, PGD, PGK1, PGLS, PGM1, PGM2, PGP, PGRMC2, PHB2, PHF5A, PHGDH, PI4K2A, PICALM, PIGO, PIH1D1, PIK3R1, PIK3R4, PIN1, PIP4K2A, PIR, PITHD1, PITPNB, PITRM1, PJA2, PKM, PKN1, PLA2G15, PLA2G4A, PLAA, PLCB3, PLCG2, PLD3, PLEC, PLEK, PLEKHO2, PLIN2, PLOD1, PLOD3, PLPP6, PLXNA3, PLXND1, PMM2, PMPCA, PMPCB, PNKP, PNN, PNO1, PNP, PNPT1, POLA1, POLD3, POLDIP3, POLE, POLE3, POLR1C, POLR1G, POLR2A, POLR2B, POLR2C, POLR2E, POLR3F, POU2F2, PPA1, PPA2, PPAT, PPFIA1, PPIB, PPID, PPIE, PPIH, PPIL1, PPIL3, PPIL4, PPM1A, PPM1B, PPM1G, PPME1, PPP1CC, PPP1R10, PPP1R11, PPP1R12A, PPP1R14B, PPP1R18, PPP1R2, PPP1R7, PPP1R8, PPP2R1A, PPP2R1B, PPP2R2A, PPP2R5C, PPP2R5D, PPP2R5E, PPP3CA, PPP4C, PPP4R1, PPP4R2, PPP4R3A, PPP4R3B, PPP5C, PPP6C, PPP6R3, PPT1, PRAF2, PRDX1, PRDX3, PRDX4, PRDX6, PREP, PREX1, PRIM2, PRKAA1, PRKAR1A, PRKAR2A, PRKAR2B, PRKCD, PRKCI, PRKCSH, PRMT1, PRMT3, PRMT5, PRP4K, PRPF19, PRPF3, PRPF31, PRPF4, PRPF40A, PRPF6, PRPF8, PRPS1, PRPS2, PRPSAP2, PRR12, PRRC1, PRRC2A, PRRC2C, PRXL2A, PSAP, PSAT1, PSIP1, PSMA3, PSMA5, PSMA6, PSMA7, PSMA8, PSMB1, PSMB10, PSMB2, PSMB3, PSMB4, PSMB5, PSMB6, PSMB7, PSMB8, PSMB9, PSMC1, PSMC2, PSMC3, PSMC4, PSMC5, PSMD1, PSMD11, PSMD12, PSMD13, PSMD14, PSMD2, PSMD3, PSMD4, PSMD6, PSMD7, PSMD8, PSMD9, PSME1, PSME2, PSME3, PSME3IP1, PSMF1, PSMG1, PSMG2, PSTPIP1, PTBP1, PTGES3, PTGR1, PTGR3, PTK2B, PTMA, PTPN1, PTPN11, PTPN12, PTPN2, PTPN23, PTPN6, PTPRC, PTPRE, PTPRJ, PUF60, PUM1, PUM3, PURA, PUS7, PVR, PXN, PYCR2, PYGB, PYM1, QDPR, QKI, RAB10, RAB11B, RAB13, RAB18, RAB1A, RAB1B, RAB21, RAB2A, RAB31, RAB35, RAB5A, RAB5B, RAB5C, RAB6A, RAB7A, RAB8A, RAB8B, RABL6, RAC1, RAC2, RACGAP1, RACK1, RAD21, RAD23A, RAD23B, RAD50, RALA, RALB, RALY, RAN, RANBP1, RANBP2, RANBP3, RANBP9, RANGAP1, RAP1A, RAP1GDS1, RAP2B, RAP2C, RAPH1, RARS1, RASA1, RASA4B, RASSF4, RAVER1, RBBP4, RBBP5, RBBP7, RBM10, RBM12, RBM14, RBM15, RBM17, RBM19, RBM22, RBM23, RBM27, RBM28, RBM3, RBM39, RBM4, RBM44, RBM7, RBM8A, RBMX, RCC1, RCC2, RCN1, RCN2, RCOR1, RDH11, RDX, RELA, RELB, RENBP, REPS1, REXO2, RFC2, RFC4, RHEB, RHOA, RHOG, RIDA, RILPL1, RING1, RIPK1, RIPOR1, RNASET2, RNF114, RNH1, RNMT, RNPEP, RNPS1, ROCK1, ROCK2, RPA1, RPA2, RPL10A, RPL10L, RPL11, RPL12, RPL13, RPL13A, RPL14, RPL15, RPL17, RPL18, RPL18A, RPL19, RPL23, RPL23A, RPL24, RPL26, RPL27, RPL27A, RPL28, RPL3, RPL30, RPL31, RPL32, RPL35, RPL35A, RPL4, RPL5, RPL6, RPL7, RPL7A, RPL8, RPL9, RPLP0, RPLP2, RPN1, RPN2, RPRD1B, RPS10, RPS11, RPS12, RPS15, RPS15A, RPS16, RPS17, RPS18, RPS19, RPS2, RPS20, RPS21, RPS23, RPS25, RPS26, RPS27, RPS3, RPS4X, RPS5, RPS6, RPS6KA1, RPS6KA3, RPS6KA4, RPS7, RPS8, RPS9, RPSA, RRAGC, RRAS, RRM1, RRM2, RRP12, RRS1, RSL1D1, RSRC2, RSU1, RTCB, RTF1, RTN3, RTN4, RUFY1, RUVBL1, RUVBL2, RWDD4, RYBP, RYR2, S100A11, S100A12, S100A4, S100A6, S100A8, SAAL1, SACK1H, SACM1L, SAE1, SAFB, SAMD4B, SAMHD1, SAP18, SAP30BP, SAR1B, SARNP, SART1, SART3, SASH1, SASH3, SBNO1, SCAMP1, SCAMP2, SCARB2, SCFD1, SCLY, SCP2, SCPEP1, SCYL1, SDCBP, SDF2L1, SDHA, SDHB, SEC11A, SEC13, SEC22B, SEC23A, SEC23B, SEC23IP, SEC24A, SEC24C, SEC24D, SEC31A, SEC61A1, SEC61B, SEL1L, SEPHS1, SERBP1, SERPINB1, SERPINB10, SERPINB6, SETD3, SF1, SF3A1, SF3A3, SF3B1, SF3B2, SF3B3, SF3B4, SF3B5, SF3B6, SGTA, SH3BGRL3, SH3BP1, SH3GL1, SH3GLB1, SH3KBP1, SHMT1, SHMT2, SHOX2, SHTN1, SIGLEC1, SIN3A, SIPA1, SKIC3, SKIC8, SKP1, SLC11A1, SLC16A1, SLC1A5, SLC25A10, SLC25A13, SLC25A3, SLC25A4, SLC25A5, SLC25A6, SLC39A14, SLC43A3, SLCO4A1, SLIRP, SLK, SLX9, SMAP2, SMARCA4, SMARCA5, SMARCB1, SMARCC1, SMARCC2, SMARCE1, SMC1A, SMC2, SMC3, SMC4, SMCHD1, SMNDC1, SMPDL3A, SMU1, SNAP23, SNAP29, SNAPIN, SND1, SNF8, SNRNP40, SNRNP70, SNRPA, SNRPA1, SNRPB, SNRPC, SNRPD1, SNRPD2, SNRPD3, SNRPF, SNRPG, SNU13, SNX1, SNX12, SNX2, SNX3, SNX5, SNX6, SNX9, SOD1, SOD2, SON, SP100, SPAG9, SPART, SPC24, SPCS1, SPCS2, SPCS3, SPECC1, SPI1, SPR, SPTAN1, SPTBN1, SPTBN5, SPTLC1, SPTLC2, SQLE, SQOR, SQSTM1, SREK1, SRI, SRM, SRP19, SRP54, SRP68, SRP72, SRPRA, SRRM2, SRRT, SRSF1, SRSF11, SRSF2, SRSF3, SRSF4, SRSF5, SRSF6, SRSF7, SRSF9, SSB, SSBP1, SSR1, SSR4, SSRP1, ST13, STAB1, STAG2, STAM, STAM2, STAT1, STAT3, STAT6, STAU1, STIM1, STIP1, STK10, STK24, STK26, STK3, STK4, STMN1, STRAP, STRN, STRN3, STT3A, STT3B, STX7, STX8, STXBP1, STXBP2, STXBP3, SUB1, SUCLG1, SUCLG2, SUGP1, SULT1C4, SUMO1, SUMO2, SUPT16H, SUPT5H, SUPT6H, SWAP70, SYK, SYMPK, SYNCRIP, SYNE1, SYNE3, SYNJ1, SYNJ2BP, SYPL1, SZRD1, TACC3, TAF15, TAGLN2, TAP1, TARDBP, TARS1, TBC1D15, TBC1D2, TBC1D5, TBCA, TBCB, TBCD, TBCE, TCEA1, TCERG1, TCF25, TCIRG1, TCP1, TERF2IP, TES, TFG, TFIP11, TFRC, TGS1, THOP1, THRAP3, THUMPD1, THUMPD3, THYN1, TIA1, TIAL1, TIGAR, TIMM10, TIMM44, TIMM50, TIMM8A, TIMM9, TIPE2, TIPRL, TJAP1, TJP1, TKFC, TKT, TLE3, TLN1, TLN2, TLR8, TMED10, TMED2, TMED5, TMED7, TMED9, TMEM165, TMEM43, TMF1, TMOD3, TMPO, TMX1, TMX3, TNFAIP2, TNFAIP8, TNIP3, TNPO1, TNPO3, TNRC6B, TOE1, TOLLIP, TOM1, TOMM22, TOMM34, TOMM40, TOP1, TOR1AIP1, TOX4, TP53RK, TPD52, TPD52L2, TPI1, TPM3, TPP1, TPP2, TPR, TPRKB, TPT1, TPX2, TRA2B, TRADD, TRAF3IP3, TRAP1, TRAPPC13, TRAPPC3, TRIM25, TRIM28, TRIP12, TRIP13, TRMT1, TRMT112, TRMT2A, TRMT6, TRMT61A, TRNT1, TSFM, TSG101, TSLIG1, TSLIG3B, TSN, TSR1, TTC38, TTLL12, TUBA3D, TUBA4A, TUBB, TUBB2A, TUBB3, TUBB6, TUBGCP3, TUFM, TWF2, TXLNA, TXNDC12, TXNDC5, TXNL1, TXNRD1, TYMS, TYROBP, TYSND1, U2AF1, U2AF2, U2SURP, UBA1, UBA2, UBA3, UBA5, UBA52, UBA6, UBAP2, UBAP2L, UBE2A, UBE2C, UBE2H, UBE2I, UBE2K, UBE2L3, UBE2L6, UBE2M, UBE2O, UBE2S, UBE2V1, UBE2V2, UBE3A, UBE4B, UBQLN1, UBQLN2, UBQLN4, UBR4, UBR5, UBR7, UBTF, UBXN4, UFD1, UFL1, UFM1, UGDH, UGGT1, UGP2, UHRF1, UMPS, UNC45A, UPF1, UQCRB, UQCRC1, UQCRC2, UQCRFS1, UQCRH, UROD, USF2, USO1, USP10, USP14, USP15, USP39, USP4, USP5, USP7, USP8, USP9X, UTP14A, VAC14, VAMP3, VAMP7, VAMP8, VAPA, VAPB, VARS1, VASP, VAV1, VBP1, VCP, VDAC1, VDAC2, VIM, VIRMA, VMA22, VPS11, VPS13C, VPS26A, VPS26B, VPS33A, VPS35, VPS35L, VPS36, VPS41, VPS45, VPS4B, VRK1, VSIG4, VTN, WAPL, WARS1, WAS, WASF2, WASHC1, WASHC3, WASHC4, WASHC5, WBP11, WBP2, WDFY4, WDR1, WDR11, WDR12, WDR37, WDR74, WDR77, WFS1, WIPF1, WNK1, WTAP, XAB2, XPNPEP1, XPO1, XPO7, XPOT, XRCC6, XRN2, YARS1, YLPM1, YME1L1, YTHDF2, YTHDF3, YWHAB, YWHAH, YWHAZ, ZC3H11A, ZC3H15, ZC3H18, ZC3H4, ZCCHC8, ZDHHC5, ZEB2, ZFR, ZMPSTE24, ZMYM5, ZNF326, ZNF830, ZPR1, ZRANB2, ZW10, ZWILCH, ZYX
